Paper: PMC9938120
Gene lists read by software from the paper's tables and supplementary files (Rummagene). Names were converted to human gene symbols, whatever the organism studied; row order is not kept.

Column: 41416_2022_2067_MOESM2_ESM.xlsx-Table_S1G-Unnamed_1
Caption: Supplementary Tables
Genes (6): CLU, FNBP4, ING5, RCC1, ROCK1, TACSTD2

Column: 41416_2022_2067_MOESM2_ESM.xlsx-Table_S1G-Unnamed_2
Caption: Supplementary Tables
Genes (6): NRG1, OMA1, PTPMT1, SS18, THAP4, UBE2D2
